Paper: PMC6269737
Source: Rummagene, which extracts columns of genes from supplementary tables. Genes are given as human symbols even where the study used another organism, and not in the table's order.

Column: molecules-18-10681.nxml--Enzymes
Caption: Lineweaver plots, Dixon plots, and secondary reciprocal plots, and the results are summarized in **Table 2**  Ki values for the inhibition of CYP1A2, CYP2B6,CYP2C8, CYP2C9, CYP2C19, CYP2D6, and UGT1A9 activities by honokiol in pooled human liver microsomes (H161)CYP1A2CYP2B6CYP2C8CYP2C9CYP2C19CYP2D6UGT1A9
Genes (7): CYP2C19 CYP1A2 UGT1A9 CYP2C9 CYP2C8 CYP2D6 CYP2B6
